Paper: PMC9670316
Gene lists read by software from the paper's tables and supplementary files (Rummagene). Names were converted to human gene symbols, whatever the organism studied; row order is not kept.

Column: fnagi-14-1003721.nxml--Unnamed_0
Caption: et al., 2008. A list of redox-relevant Tau interaction partners can be found in **Table 1**  List of redox regulated Tau interaction partners, their function(s), localization, as well as a link to redox regulation and metabolismAKT1APOEAPPTOMM40ATP5HPRX5PRX6FYNGSK3BCOX5B
Genes (8): ATP5PD AKT1 FYN COX5B TOMM40 APOE APP GSK3B
